Gene lists read by software from the paper's tables and supplementary files (Rummagene). Names were converted to human gene symbols, whatever the organism studied; row order is not kept.

Genes (806): CYP24A1 IFI35 MAP7 NRCAM ZFP36 LGR5 OGFRL1 LAMC2 HACD4 HNMT ZNF385D NFE2L3 PLS1 ADCY2 EPSTI1 ADRA2A EIF4A1 SULF2 YPEL1 EIF3M PDP1 B4GALNT4 IRF7 F2R TPM2 PTPN6 GRIK2 RNF220 U2SURP VGF WSCD1 G0S2 COL8A1 CACNA1A PMAIP1 ARHGEF26 ETS1 LGALS3BP VCAM1 SCMH1 SLC9A9 PID1 SLC12A6 VAT1 CADM1 PROCR TNFSF10 IKBKB FAM169A COL6A3 MASP1 IFIT5 PRDM5 STC1 MCF2L ID1 TRIL FZD10 N4BP1 CDKN2AIP NEBL MX2 TMEM161A CCL2 ELOVL6 CPE PDE1C FBXO40 NOSTRIN MGST1 GLDN MCM7 DNMT3B JPH1 KCNH7 KCNA2 IFI44 SMARCE1 NREP SETDB2 SERPINI1 PRKAG2 SUMF1 STK3 ADGRE5 ACTA2 GALNT18 SERPINE2 TDRD7 PRXL2A ADM IRF3 NAPRT NELL2 FRMPD4 IRF9 PNP SLC23A1 ZFP90 INSR CCNG1 MBOAT2 HSD11B1 BRPF3 OLFM4 MMP1 ZBTB46 HDAC9 GHR CPXM1 FAT1 SPIN4 UAP1 ZNF618 LIMS2 ANK3 FREM1 VIL1 TOX3 CYP1B1 SYT9 MCAM PIGT ATP6V1B1 WARS1 MMP2 CAVIN2 PRICKLE1 MYLK DNER CXXC5 SHC2 DTX1 GRSF1 FHL1 TNFRSF11B SOCS2 ATF7IP2 ANOS1 CALN1 ABCA13 FAM184B MMUT NMRAL1 ARHGAP18 CLDN4 CALD1 ZNF521 ABCG1 BARX2 SLCO2A1 NT5C3A ACOT8 ARHGAP31 CYTH3 CHL1 UNC5D ARMC8 GSDME PLA2G12A HIC1 RIF1 SMCHD1 KIT DCN SEL1L LRRC32 GDF15 MEX3B PRRX1 EPCAM ARSG PSMC1 IL33 RGS3 GRAMD1B DGKK NSG1 PHACTR1 GXYLT2 MAGI1 CEP120 KL NOTCH2 AGTR1 MLLT3 ARMH4 DCHS1 LYSMD2 PAN3 MOSPD2 CP TSPAN14 ZBTB16 PCSK5 SORBS1 NETO2 KLF5 TRIM25 RET HPN ASTN2 FAM174B SLC16A7 TINAGL1 KIAA1217 DAB2 WNK3 RALGAPA2 ACKR3 SYTL5 GRHL2 DENND2A CD24 RPN2 UBA7 CDH6 ITIH5 GPC3 PRIM2 ENO3 PPARGC1A KCNJ3 LIPG TRPC4 RTP4 WNT5A F8 PLEKHS1 DHRS3 ZMYND11 ARL6IP5 HES4 PCSK7 CNTRL TNF MAML3 PLXNA2 DAXX ARL13B PRICKLE2 OSR1 TPCN1 RFC5 IFIT2 SIM2 CAMK2D CASP8 LUZP2 SLC4A3 RGMA UGT8 IFIT3 EML1 MYH15 SHROOM4 ZNF827 SHFL IRX2 RASL11A DENND2D ZZZ3 PLSCR1 STAT2 IL18 TMEM94 SLC25A28 BCAS3 MPV17L CADPS2 ABI1 RBP1 SORCS1 CDH3 NDN FGD3 MRPL40 SLC24A3 RFTN1 VSIG1 NCAM1 TFAP4 ARNT2 PVR C3 JADE2 SLCO3A1 HCN1 CCDC8 MACROH2A2 DBI HCK HAS2 GRK4 TPPP UNC5A IL15 MCIDAS TNFAIP3 BIRC6 GRIP1 NSD3 ZZEF1 CRISPLD2 NR1D2 ACSS3 CAMK1D EXOSC1 DHX58 TRIM14 NTNG1 NUGGC PLSCR4 SPATS2L DNAH11 GBP5 MARK3 CDKN1A NFYA TRIB2 NIN CMTR2 TENM3 ADAR PTGIS RGCC PAPPA PHYHD1 FZD7 SLC16A3 TBCK DKK3 DNTTIP2 IGF2 EMP3 CDC27 GORASP2 TNS4 ITGA9 RBM43 PNPT1 COX7A1 BTC IGFBP7 ARHGAP10 AFF2 LYPD5 PXK TREX1 IL18RAP IGSF9B PREPL TLCD4 GXYLT1 PRKACA ADGRD1 PCYOX1 IGFBP3 AMBRA1 SORBS2 PPP4R4 AEN ESRP1 NHS DENND5B LIN54 ACSS2 SRPX TNRC6C CFTR AQP9 KISS1R MECOM PYCARD ANAPC1 ACE WDR54 CDH2 FRAS1 SHC3 SVIL RASSF6 ATOSA TM4SF18 PIK3R3 FN1 ST7L LRRC8B PHKA2 GTF2E1 PTX3 CACNA1G MARK2 RHOU MAGEL2 LRRN2 NOX4 LTF LMOD1 CD164 ITGA8 CYP26B1 ITSN2 PNPLA3 DOCK1 CRLF1 PPP2R1B LGALS1 CYP51A1 PAMR1 APAF1 EPB41L3 AKAP12 RFTN2 EML5 RPS27L HEBP1 PLIN2 COL4A1 GALNT13 OLFML1 FAM13A PAM PATJ MACF1 FBLN7 INTS6 KYNU TOR3A BACH2 PIP5K1C ALOX12 ARHGEF10L IRS2 ABR CDKN1C GRIK4 HCN2 GRID2 MFAP5 CSF2 GABBR1 TEAD4 AGBL3 STEAP4 PDGFA ACTG2 DUSP4 GRIK5 DRAM1 SLC7A11 CCND3 HECW1 WDFY3 SYNC SLC13A4 LGALS3 SLC22A23 ETV3 SLC3A1 TM7SF2 OTULINL SERTAD4 CILP PROS1 PPIA INHBB ARHGAP27 MR1 WFDC1 EDNRA SLIT3 VPS41 SHANK1 NF1 MIDEAS ANGPT2 TMPRSS2 RBM47 BICD1 ACP5 CRIM1 CLIC4 TRIM5 NOX5 ZNF704 ROBO2 CLCN5 RARG SERPING1 C1S CNR1 AK5 NFE2L1 NETO1 PRDM11 TBX18 CDKN2A BCL2L15 ANGPT1 MSMO1 SPARCL1 PCDH1 ARHGAP28 TIAM1 UPK1B ADAMTS14 TNC PLVAP SEC24D MEOX1 RNASEL MGAT5 VASH1 ADCYAP1 KLF11 KIF12 ZNFX1 HMGCS1 CDH1 MAPK4 PIM1 TNFSF13B CXCR4 MBTPS1 SLC6A4 WT1 NEDD4L BATF2 R3HDM1 TRIM26 SEL1L3 DCLK3 GPC4 TRPV2 SLC2A6 ATP10B STXBP6 CDH20 TGFB3 TM4SF1 GJA5 NRG1 IFIH1 PLEKHA4 DNMBP FRMD8 KIF1A CLDN7 NFATC4 OLFML2A PLXNA4 CHN1 SORL1 PALLD XPOT PLA2R1 CACNA1D TFAP2B LDLRAD4 SLC17A5 LAMA3 CCBE1 CNN1 FHL2 GABBR2 HHIP EREG PTPRD HERC5 TNNI3 TSHZ1 RTN2 LRP3 FERMT3 ABLIM1 APLP2 SMCO4 TMC4 LMO7 RNF125 CCL20 CELSR2 MCTP2 TC2N BLVRB SCD HNRNPUL1 IL33R ANO1 PRDM1 MYO9B ANKH PTPRN NR4A1 MEIS3 SNTB2 LOXL4 SLCO5A1 KCNK12 SLC12A4 YTHDC1 PLCB4 SLITRK5 ADAM22 FOXN3 IFT56 SATB1 TAP1 EFR3B GALNT7 FLNC MGP HMGCR MRPL19 ANKRD12 TGFBI CXCL1 MPPED2 PALD1 CNTN3 MBTD1 CGNL1 GSN BZW1 PLIN1 KANK4 SLC26A4 INSIG1 ARAP1 SNX29 ACAN IRX1 SEMA5A MYH11 BGN TLK1 PLEC KIF15 KLHL32 MOV10 ITGA5 GGT5 PLA2G3 HMCES CACNA1H FAM107B KCNS3 MAP4K4 NQO1 CRTAC1 RIMS2 GFRA1 CCDC80 ZBTB7C IFI6 RGS4 P2RY2 PARP10 IGFALS LHX1 PDZRN3 MATK INHBE CEP97 DAB1 CCHCR1 DYNC2H1 PTPRT XAF1 ZNF362 TRANK1 BRINP1 DOK4 NT5C3B MMP16 TNS1 ST8SIA4 SAMD12 C5 EHBP1 PSME3 DENND11 CPVL TM4SF4 NRK RNF157 SMARCD3 MRC2 GPX3 MAOA COL4A2 DPYSL3 RND1 CXCL10 ATP8B4 UHRF1 PPP2R3A TSPAN1 SLC15A3 TRIM21 KANSL3 SCIN TMEM205 DST TCF4 FMNL2 GAS7 STAT1 BCAR3 TRIM46 ZMAT3 TDRKH GRIN2A ISG15 FOXS1 LAMA4 AR PARP9 RIC1 CA13 NAV3 SP110 BMP1 TMEM106A ENPP2 USP18 IL1RN CD274 ALPL WFDC2 BLM DOCK9 LRATD1 TGFB2 RARB ABCC3 RNF213 MATN2 PNPLA8 SOD2 FUBP1 ESM1 CMPK2 LRP2 DSP CYYR1 CLSTN2 GNG11 DYNC1I1 FYN SDK2 ASAP2 RORA SFXN1 CIITA ETV1 FGFR2 ATP2B4 C7orf57 KIAA1549L MRPS18B LTBP3 ZDHHC9 N4BP2L1 SEMA3A NAMPT TNIK DGKZ CMYA5 MX1 CCN2 TFPI2 YPEL2 IGSF8 MVB12B ADCY7 POGK LRCH2 COL18A1 CORO2B TRABD2B VAV3 FST HSPH1 ADRA1D AFDN PXYLP1 FAM107A ADD3 KIFC2 PCOLCE2 CRYM SELE EXOC5 PLD5 SAMD9 GGA3 BCL2A1 DDIT4 SHMT1 CBLN2 ARHGAP44 UBE2L6 PDK4 YBEY
Column: 13567_2024_1372_MOESM1_ESM.xls-Add_file_1-Gene_name

Genes (409): CCNG1 ALOX12 ANGPT2 CRIM1 XPOT FKBP2 C5 SLC17A5 CNTN3 HES4 LGALS3 RNF125 VIL1 SLC16A7 NF1 IL33 IRF4 DCLK3 BBS2 ISG15 CYP1B1 CDH3 KL PAN3 CYP51A1 WT1 CILP KMT2A ARAP1 CD24 GBP5 ABR STT3A PAM GPR84 STXBP6 ADM CCHCR1 SATB1 ARHGEF10 PAMR1 DAB2 NEDD4L SERPINI1 NOX5 LASP1 SHANK2 SEC24B BTC CRYM CEP120 SEMA3B ANGPT1 DHRS3 KBTBD11 SMCHD1 ATP2A2 YTHDC1 DSCAM BRPF3 IRF3 PPP4R4 DST LAMC2 RNF157 CGNL1 NAV3 GDF15 ISG20 PTPRN RET PRDM5 ST8SIA4 TSPAN1 TFPI2 MARK1 BLVRB PITX2 GPC4 TRIM46 BCL2A1 SP110 MYO5A NTNG1 PSME3 GRIK4 CCDC8 ETV3 UAP1 MOV10 CYP24A1 APOL1 KLF5 ARHGAP10 IGFBP7 AFF2 SLIT3 ARSG HMGCR EREG EIF2AK2 RASSF6 PTPRD ZZZ3 ADAM22 AMBRA1 CNTRL CCND3 TM4SF1 PALLD PPP2R3A PLS1 CPVL VPS41 GRSF1 FBXO40 NOTCH2 ITIH5 NT5C3A SHC2 INHBA CXXC5 ARHGEF25 MASP1 SORBS2 GAS7 ACP5 NHS TGFB3 CES1 PRDM11 CEP97 TRIM14 DMD APLP2 KIF12 ACOT7 SOD2 PCOLCE FRMD8 ABLIM1 CHL1 GRIK5 MPV17L WFDC2 PLVAP DRAM1 NOSTRIN CCL5 MMP3 RGS3 SCMH1 FUBP1 FGF1 NR1D2 TRPC4 ITGB5 PIKFYVE TMEM106A DCN ESM1 AGTR1 TC2N CMYA5 MGP FBLN7 MX1 HSD11B1 SLC22A23 CALD1 ARMC8 PDGFA ROBO2 NIN TOPORS RIF1 TMPRSS2 ELOVL6 SNX29 CAMK2B PREPL SLC7A11 HHIP SHC3 RBM47 GRIK2 TPM1 ACTA2 SMARCE1 FRMPD4 ZBTB7A MMP1 SYT9 ADAMTS14 KISS1R CIITA IFIT2 TM4SF18 PCSK7 ABCG1 FRAS1 GLDN AQP9 GHR RGMB DSP TPM2 TRIM26 PXK TREX1 PNPLA3 THEM5 KANK1 CMPK2 CRLF1 ITGA9 SORL1 TRPV2 NAMPT LGALS9 ABCA13 LIPG GNG11 ADCY2 LTF SRPX DNER DAXX MAP7 MAP7D3 BGN GSN KLHL32 MEIS3 STAT2 HMGCS1 SVIL EIF3M ADRA2A NRG1 CLSTN2 HECW1 NRK LHX1 SPHK1 RASL11A MAGEL2 MATK FST IRF7 EDNRA GRIN2A TFCP2 LAMA4 TNS1 IL15 PNPLA8 TIAM1 IGFBP3 PARP9 FYN TNIK CAMK1 TRIM5 RIC1 PRDM1 ZMAT3 SLFN11 GRID2 IGSF9B CPXM1 SMOC1 PDP1 RNASEL VAT1 CELSR2 MAP9 HCN1 FMNL1 SPINT2 MACF1 WFDC1 ARNT2 ADCY7 FLNA C3 ITSN1 TGFB2 TNNI3 CCL20 GSTP1 STAT1 STEAP4 SP100 KIF15 PIGT MMP16 AKAP12 RTEL1 F8 IFI16 ABCC3 C1S HCK PXYLP1 PAPPA BICD1 MGAT5 DOCK1 IFIT3 ABTB3 WDR54 FN1 MMP2 NQO1 IRS2 PIM1 SYNC PLD5 ACTG2 CP HDAC9 GPC3 CADPS ITGA8 SETDB2 TMED7 BATF GRIP1 IFIT5 CCL17 MDFIC CLIC4 ASTN1 ETV1 LIN54 PTPRT PLEC CDH6 TBCK VAV1 IFNB1 PPIA TFAP4 RNF213 BCAS3 HAUS4 RSAD2 MNMIP1 HPN COX7A1 PCSK5 HNMT MRPL40 RIPK3 MMUT CPE SIM2 PLIN1 AKAP13 TM4SF4 TSPAN14 FGD3 EML5 CASP8 HCN2 ENPP2 VAMP2 ABI1 RNF220 B4GALNT4 FOXS1 FHL2 LRP2 SERPINE2 HAPLN3 LGALS1 DAB1 UPK1B ADRA1D TGM3 GSDME MXRA5 INHBB SLC16A3 NDN CDH20 CNR1 NRCAM ID1 PROS1 P2RY2 LGALS3BP LRRC8A KCNE1 RTN2 HYDIN TPCN1 TBX18 GMNN AHR RND1 U2SURP MYLK IGF2 JADE2 CCBE1 MBTPS1 APAF1
Column: 13567_2024_1372_MOESM1_ESM.xls-Add_file_1-KO_name

Genes (809): ZNF704 DRAM1 IRF3 OTULINL INHBE WFDC2 ID1 TDRD7 FERMT3 C3 NEBL ZDHHC9 CDH2 MCF2L TBX18 ZFP36 TIAM1 FAM107B DBI CYP24A1 ARHGAP31 MBTPS1 TPM2 FAM184B IRX2 WSCD1 SYT9 BCAS3 TDRKH CHL1 CHN1 FZD7 SELE RNASEL PNPT1 SVIL SERPING1 OLFML2A CCHCR1 SOD2 ACAN MAOA RASL11A TRIM5 PPP2R1B NR1D2 KIFC2 TMEM161A DST PLSCR4 HDAC9 HERC5 TRIM14 HSPH1 PIGT EIF4A1 HHIP SPARCL1 CMPK2 SHMT1 NOSTRIN RIF1 TPPP ADCY2 FREM1 N4BP2L1 IRF9 PHACTR1 EPSTI1 WNT5A LUZP2 MGAT5 MMP1 CORO2B CXCL10 SLC12A6 FYN EMP3 KIT CNTRL VAV3 KCNK12 TSPAN14 CYP26B1 FUBP1 KIF15 ACE ANK3 SMARCE1 C1S ZBTB16 ATOSA CPE SMCHD1 WFDC1 RBP1 GRIN2A PNPLA3 INSIG1 CPVL EFR3B RASSF6 GSN NOX5 ESRP1 FMNL2 RORA ADAM22 TMEM205 PLA2G12A MAP7 ASTN2 ZZZ3 IFIT3 DAB2 PRDM1 ANKH TEAD4 CACNA1H RPS27L HCN2 GTF2E1 FGFR2 NF1 N4BP1 MATK GXYLT1 GSDME SLC25A28 RBM43 IL15 PDZRN3 ATF7IP2 LGALS3BP SIM2 CNN1 PNPLA8 RALGAPA2 PDE1C GPC4 DNMT3B ABR MATN2 CPXM1 ITGB5 IL33 ETV1 ALOX12 NETO2 IFI44 MYO9B PTGIS KLF11 TNFSF13B JPH1 ITSN2 AK5 ZMYND11 SUMF1 CDH20 CDH1 TMEM106A TMEM94 DAXX GBP5 CD24 NCAM1 BACH2 GRIK5 LRRN2 ARL13B TNFRSF11B ABCC3 F8 DENND2D GRAMD1B DPYSL3 DENND5B SPIN4 TAP1 FLNC SNTB2 MBOAT2 SCIN ANOS1 VGF FRMPD4 BZW1 ADRA2A IFIH1 IRS2 SPATS2L ATP2B4 TLK1 B4GALNT4 CDKN1A CXXC5 ZZEF1 SETDB2 RARG BIRC6 TNNI3 ZNF385D TCF4 MPV17L HES4 MLLT3 ASAP2 NHS RBM47 FN1 NEDD4L PRICKLE1 CDKN1C PTPRN ST8SIA4 GORASP2 CP TNIK PLEC GLDN PALLD SERTAD4 KISS1R HMGCR MRPL19 LIMS2 NOTCH2 MAP4K4 NELL2 LAMC2 PLXNA2 ROBO2 INSR YBEY FBXO40 TRPC4 EPB41L3 GRIK2 SEL1L3 ZBTB7C ARNT2 GRIK4 SLITRK5 RPN2 FOXS1 TNS4 EHBP1 ST7L FHL2 CXCL6 PRDM11 HPN TNS1 SORBS2 AFDN PDK4 C5 DNAH11 CACNA1A CELSR2 WARS1 ETS1 IL18RAP TLCD4 DOK4 PDP1 ABCG1 GRIP1 RARB PXYLP1 BLVRB SCD FRAS1 LYPD5 LTF IFT56 IGF2 GDF15 IL33R ARHGAP28 PAMR1 ITGA9 CAVIN2 PARP9 CYYR1 KL ADAR MAPK4 HCK CLSTN2 STC1 MGST1 C7orf57 GNG11 LIPG DENND11 SCMH1 INTS6 HAS2 TRPV2 UAP1 PRDM5 VSIG1 CACNA1G LMO7 SORCS1 CSF2 CCNG1 TRIL VIL1 RIC1 ACOT8 HNRNPUL1 PLIN2 UNC5A IGSF9B VAT1 PALD1 ACTG2 USP18 SLC7A11 MRC2 PVR NQO1 TGFB2 UGT8 PIM1 UNC5D POGK PAPPA DGKZ STK3 GHR TM7SF2 F2R MCM7 GPX3 SLC22A23 ANO1 PID1 SLC3A1 CMTR2 RNF157 GXYLT2 TNRC6C DTX1 IGFBP3 PDGFA MFAP5 BLM PPP4R4 GJA5 XPOT ARAP1 CNTN3 ADGRE5 TFAP2B HEBP1 SEMA3A FZD10 MCIDAS ABI1 R3HDM1 TNFSF10 CMYA5 MAGEL2 HECW1 MPPED2 MCTP2 BCL2L15 LHX1 GGT5 RNF213 YPEL2 PROS1 NAV3 IKBKB PLEKHA4 ZNF362 NAMPT UPK1B AGBL3 DCHS1 APLP2 IFIT2 RGS4 ACKR3 ESM1 EXOSC1 KIAA1217 RNF125 KCNH7 GABBR1 TGFB3 MRPL40 LYSMD2 AKAP12 ADCY7 ADD3 GPC3 SERPINE2 MX2 PTPRD SAMD12 CDKN2A FGD3 DGKK VASH1 ZNF827 LTBP3 MAGI1 DHRS3 EML1 NR4A1 SP110 SFXN1 SLC4A3 PRRX1 ACTA2 CD274 STEAP4 RNF220 CGNL1 TRANK1 ZMAT3 CEP97 SLC24A3 CCL20 SYTL5 ZBTB46 MEX3B HCN1 SHROOM4 LOXL4 HMCES DNTTIP2 CDH6 ANKRD12 CACNA1D GRSF1 RET ARSG XAF1 CDKN2AIP MOV10 TGFBI ADM DSP ZNFX1 PRICKLE2 TNF CYP51A1 RFTN1 PCYOX1 NT5C3B LRP2 P2RY2 SLC16A7 ADCYAP1 THBS4 CCBE1 CAMK1D ARMH4 SLC6A4 SLC9A9 WDR54 CLIC4 NFATC4 EREG CALN1 FAM174B SHFL SLC26A4 MIDEAS NMRAL1 RFTN2 NSD3 PSMC1 SLC13A4 DNER ALPL SOCS2 SEL1L GAS7 UBA7 ACP5 SLC16A3 IFI6 CXCL1 TRIB2 CCN2 ANGPT1 SORBS1 FAM107A NFYA ANGPT2 OLFM4 AQP9 ITGA8 LAMA4 CRIM1 MVB12B GFRA1 MCAM MYH15 LRRC32 CCND3 KANSL3 PXK CYTH3 EDNRA PPIA SLC23A1 JADE2 PYCARD CASP8 PAN3 PLS1 PRKAG2 ARHGAP44 HMGCS1 STAT2 FAM169A BARX2 IRF7 OSR1 UHRF1 RND1 CDH3 BMP1 AGTR1 DENND2A CLDN4 PHKA2 NOX4 PHYHD1 BCAR3 SAMD9 GALNT7 PLVAP KCNA2 SLIT3 NFE2L1 RGCC SNX29 PLIN1 MSMO1 LRP3 GALNT13 ARHGEF26 DOCK1 TSHZ1 ACSS3 CCL2 CRISPLD2 ETV3 SEC24D LRATD1 FST COL6A3 PTX3 SEMA5A MMUT WT1 PTPRT NRK MMP2 ACSS2 TOX3 IL1RN TOR3A SERPINI1 TNFAIP3 SMCO4 ARMC8 IFI35 COL4A1 DNMBP MACROH2A2 LGALS3 PATJ PPP2R3A GGA3 MYLK G0S2 PPARGC1A CDC27 NTNG1 PCDH1 AMBRA1 RTN2 TRABD2B DOCK9 APAF1 YTHDC1 ATP6V1B1 SYNC NFE2L3 RGMA FAM13A ADAMTS14 DDIT4 ADGRD1 MEIS3 SDK2 TFAP4 DYNC2H1 EIF3M KIF1A CCDC8 MBTD1 CRYM PLEKHS1 PCSK5 IGFALS ARL6IP5 PROCR INHBB GRK4 IGFBP7 EML5 TPCN1 YPEL1 CIITA ZFP90 ENO3 EPCAM SULF2 GRID2 NDN KLHL32 CEP120 DKK3 BRINP1 NRCAM PTPN6 PLD5 PAM SLCO5A1 DAB1 DCLK3 PLXNA4 MYH11 MRPS18B ABCA13 TRIM21 ITIH5 ISG15 TC2N NAPRT BRPF3 WNK3 TM4SF1 NT5C3A PLA2G3 IFIT5 PRKACA SATB1 LRCH2 ZNF521 DUSP4 RHOU MR1 TRIM46 LDLRAD4 CNR1 RIMS2 DYNC1I1 TRIM25 TSPAN1 MARK3 CRLF1 CLCN5 LIN54 HIC1 CD164 GALNT18 MOSPD2 WDFY3 MGP PIK3R3 DCN CILP ARHGAP18 TBCK TFPI2 STXBP6 KANK4 MASP1 SORL1 FOXN3 ATP8B4 CBLN2 ARHGAP10 BCL2A1 FRMD8 RFC5 PREPL SLCO3A1 HSD11B1 NSG1 KIF12 PIP5K1C PMAIP1 CADM1 SRPX MACF1 AFF2 NETO1 ARHGAP27 SLC15A3 CXCR4 TMPRSS2 FHL1 ABLIM1 ZNF618 EXOC5 SLC17A5 BGN COX7A1 KIAA1549L TM4SF18 ENPP2 SLC2A6 MAML3 NIN NRG1 CADPS2 OLFML1 GRHL2 LAMA3 PRIM2 TENM3 CLDN7 LMOD1 LGR5 ADRA1D FBLN7 NREP SHANK1 ELOVL6 HNMT AR PLA2R1 CCDC80 OGFRL1 TNC PLSCR1 MARK2 BICD1 AEN LRRC8B TREX1 UBE2L6 HACD4 VPS41 GABBR2 LGALS1 FAT1 ATP10B CRTAC1 PCSK7 PARP10 KCNJ3 CAMK2D IGSF8 PRXL2A NUGGC COL8A1 COL18A1 ANAPC1 CFTR MECOM KLF5 COL4A2 SMARCD3 MMP16 MEOX1 CALD1 IRX1 TRIM26 MX1 ITGA5 SHC3 CYP1B1 RGS3 SHC2 TM4SF4 PNP KYNU TMC4 PLCB4 SLCO2A1 KCNS3 ARHGEF10L TINAGL1 VCAM1 PSME3 STAT1 IL18 BATF2 DHX58 RTP4 CA13 U2SURP PCOLCE2 SLC12A4 BTC
Column: 13567_2024_1372_MOESM2_ESM.xls-Add_file_2-Gene_name

Genes (8): SNTG1 HOXC9 KLHDC2 KDM5B STX4 AKAP12 NRK EPSTI1
Column: 13567_2024_1372_MOESM5_ESM.xls-Add_file_5-lncRNA_gene_name

Genes (512): N4BP1 FREM1 DAAM2 STX1A SELE IGFBP7 ZBTB16 TBX18 CCBE1 HAS2 TRIM26 ADM TIAM1 CRYM TRIM5 GSDME LGR5 FZD7 TRIL TC2N ZNF385D INSYN1 ANKH CCL20 NELL2 HCK IL1RN MSI1 TMPRSS2 RARB NETO2 TREX1 PLCB1 MSX1 INHBB RFTN1 KCNS3 AGTR1 LRATD1 TGFBI CRIM1 IFIT2 FZD5 AEBP1 IL18RAP COL18A1 MEX3B GBP5 GGT5 CCN2 CILP IRX1 WNK3 ACTG2 SLC9A9 GNG11 CAVIN2 CA13 IFIT3 EPCAM HES4 RBM43 BCL11A ACSS3 ENO3 ACKR3 AEN IGF2 SASH1 SP110 GDF15 UBE2L6 PARP10 TAP1 IFITM10 EFR3B CDKL4 CRISPLD2 DDIT4 TRIM21 EREG WFDC1 SNTB2 ACVR2B B3GAT2 SNX29 IL33 TM4SF18 SAMD9 RASSF6 MYBPH LRRN2 DKK3 CSF2 DKK1 LYPD5 SAMD12 PCDH1 HCRTR1 CDH6 CAMK1D BCL2A1 ADAM22 OSR1 BARX2 WT1 PRRX1 UPK1B LRP2 LDLRAD4 HACD4 NCKAP1L HPN ZNFX1 CDH3 DGKK EPSTI1 MPV17L ZBTB46 TRIM25 SHFL LOXL4 CDKN2A FZD10 ADCY7 CDKN2AIP VASH1 SATB1 TDRD7 CD24 FGFR2 ATP8B4 DENND2A PDE1C FAM107A THBS4 TFPI2 SIM2 ZNF521 RBP1 CYP1B1 CDH20 STAT2 ABCG1 IFI35 LMOD1 SLC25A28 PLEKHA4 TRIM46 HSD11B1 EMP3 MEOX1 C1S ITGA8 KISS1R ADAT2 ARHGEF26 HCN2 LAMC2 SLC13A4 SLC15A3 RALGPS2 PTGIS DAXX DUSP4 YPEL2 KIF1A KIF5C INHBE CYFIP2 SLCO5A1 CMKLR1 NRK LRCH2 ZBTB7C PHACTR1 HERC5 ESRP1 SLITRK5 TRPV2 CASP8 DRAM1 BCL2L15 AQP9 LGALS3BP SORCS1 USP2 ARSG HNMT KCNH7 FAM107B ALOX12 PLXNA4 GJA5 GPC3 ANO1 SLC16A3 MMP2 PTX3 STC1 ZNF704 RAB26 G0S2 CLSTN2 CXCL1 PDGFA ACTA2 CXCL6 PIM1 ADAR DHX58 SPAG4 OLFM4 CBLN2 RNASEL CH25H TNS4 PLSCR1 BTC SYTL5 IGFBP3 SAMD11 MCTP2 MCIDAS PLVAP CYP24A1 WFDC2 TNFRSF18 TM4SF4 IL15 NREP RGCC TM7SF2 MAFB NCAM1 ATP6V1C2 RASGEF1A SEL1L3 IRF9 TGFB2 NOSTRIN TFAP4 IL33R CCL2 NOG ABCC3 MSMO1 BGN PAMR1 TSHZ1 LRRC32 DYNC1I1 PDK4 PLS1 LGALS3 IGSF9B PLCB4 IFI6 TGFB3 PPM1L WNT10A VCAM1 GRIP1 STAT1 RHOU PALD1 GPX3 TRIB2 KLF11 ITIH5 ANGPT1 F2R DSP CRTAC1 ATF7IP2 SVIL MGST1 SLC2A6 PNPT1 SCD MACROH2A2 TCEA3 CDKN1C SLC5A10 ASTN2 DENND11 AKAP12 ZNF362 MBOAT2 OTULINL TOX3 KCNK12 CNN1 IFI44 GPC4 SLCO2A1 IFIT5 MFAP5 DKK2 CLDN4 STXBP6 MYRF ZMAT3 FMNL2 FBLN7 MAOA TNFSF10 MATN2 EDNRA DOC2B OLFML1 KIFC2 EPB41L3 LAMA3 LTF MYLK GRIK2 RORA BACH2 CD274 NRG1 PAPPA UNC5A GRID2 SHMT1 IRS2 ADGRL4 KNG1 IRF7 TM4SF1 RNF213 CXCR4 NKX3-1 PCSK5 CLDN7 P2RY2 N4BP2L1 RNF125 ADAMTS14 DRC10 MX1 ALPL SLCO3A1 PLD5 USP18 GTF2E1 ADCYAP1 KYNU INSIG1 PDZRN3 PTHLH MMP1 RGS4 SEMA3A SLC7A11 HMGCS1 ZFP36 SLC13A5 NTNG1 ANOS1 WSCD1 TNFAIP3 CNNM2 MAML3 CCRL2 IGSF8 SCIN PTPRN ARHGDIG PCOLCE2 TLCD4 SLAIN1 ADCY2 RCAN2 SHC3 RASL11A MKX ATP6V1B1 IFIH1 CMPK2 CYP26B1 TPPP SERPINI1 PRICKLE3 RET ARHGAP27 DHRS3 ADD2 ESM1 RND1 COL4A1 NSG1 PID1 FRAS1 DTX1 GALNT18 UBA7 CRLF1 DCLK3 NAPRT PROS1 PYCARD NFE2L3 GRIN2A ADGRD1 PARP9 COX7A1 CPE COL4A2 CRISPLD1 SNTG1 KCNJ3 TSHZ2 TRANK1 LIMS2 CDKN1A MAP7 HACD1 FER1L6 PRELP RFTN2 PLEKHS1 AK5 CORO2B TSPAN1 ZNF618 EDN1 TNFSF13B SPIN4 ARMH4 MASP1 BRINP1 EPCIP ID1 MVB12B LHX1 TNFRSF11B HHIP RPS27L ISG15 FAM131B SERTAD4 HIC1 PMAIP1 ADRA2A MPPED2 CELSR2 CGNL1 SERPINE2 PTPN6 IGFALS OLFML2A SLC26A4 KANK4 EIF4EBP3 SYT9 NOX4 PLA2G7 PROCR SEMA5A GABRA2 LIPG SDK2 MMP16 ACSS2 TMEM144 TMEM106A DENND2D NQO1 LYSMD2 RNF157 BATF2 FAM174B PVR GALNT13 PLA2G3 HDAC9 RTP4 COXFA4L3 CCNG1 CMTR2 LMCD1 NAMPT AR SOCS2 IRX2 NEGR1 VGF MX2 FOXS1 MGP GLDN BLVRB GAS6 SMARCD3 ACP5 XAF1 CHL1 FRY TENM3 CYYR1 VAV3 LRP3 CPVL DCHS1 DUSP9 MATK TRIM14 ROBO2 NDN YPEL1 PIK3R3
Column: 13567_2024_1372_MOESM5_ESM.xls-Add_file_5-Target_gene_name

Genes (28): TREX1 IL33R GBP5 PLSCR1 IRF7 PNPT1 ADAR MX1 CCL20 IFIT3 IRF3 ISG15 KYNU CIITA IFIH1 SHFL MX2 RNF125 PYCARD CD274 IL18 CCL2 IFIT2 TRIM21 STAT2 PARP9 STAT1 XAF1
Column: 13567_2024_1372_MOESM13_ESM.xls-Add_file_13-Gene_name

Genes (22): GBP5 CCL5 ISG15 IRF3 PARP9 LGALS9 CCL20 CCL17 STAT1 RIPK3 IFIT2 MX1 CIITA STAT2 IFNB1 IFI16 SMOC1 TREX1 IFIT3 IRF7 RNF125 TOPORS
Column: 13567_2024_1372_MOESM13_ESM.xls-Add_file_13-KO_name

Paper: PMC11438077
